Gene lists read by software from the paper's tables and supplementary files (Rummagene). Names were converted to human gene symbols, whatever the organism studied; row order is not kept.

Genes (16): FAU, RPS13, RPS15, RPS16, RPS17, RPS18, RPS19, RPS20, RPS23, RPS24, RPS25, RPS26, RPS27, RPS28, RPS29, RPS5
Column: main.nxml--Environment_ID
Caption: All participating subjects received a comprehensive description of the experiment that they will perform. **Table 4**  Details of the utilized environments along with the subject's gender, age, weight, and height1S2S3S4S5S6S7S8S9S102S12S13S14S15S16S17S18S19S203S22S23S24S25S26S27S28S29S30

Paper: PMC7704290
